Source: Rummagene, which extracts columns of genes from supplementary tables. Genes are given as human symbols even where the study used another organism, and not in the table's order.

Genes (471): CD276 H1-0 GNAI2 ITGA2 CAV1 AEBP1 NRP2 FHL1 TFRC VDAC1 ALDOA FLOT2 SLC39A14 ITGA11 ITGA3 MYL6 GSTO1 JUP FN1 MMP12 STX7 ATP5F1B STXBP3 TRAP1 BROX SPTAN1 PPIA RTN4 TSPAN4 HRNR DPP4 RPL19 PFN1 LAP3 P4HB POSTN PRNP THBS2 SERINC1 EEF1A1 HTRA1 LAMP1 CEMIP ANXA1 FBN2 TPM2 PTGFRN GDI2 VAT1 ATP6V0D1 CACNA2D1 RPS9 FBL RRAS EIF4A1 MYOF ANXA7 NCSTN MMP14 ITGAV ARF3 EPRS1 AHCY PDCD6IP SULF1 RPS4X TKT NPTN RPL14 SCARB2 CALD1 PTX3 LDHB ACAN GNG12 C1S TUBB SOD3 S100A11 WDR19 RPL27A TES MYADM COL14A1 DYSF IGFBP2 ALOXE3 TLN1 SFN NME1 SOD2 SERPINB5 S100A6 LGALS3BP ITGB5 TGFBI EDIL3 MFGE8 NID1 STAT1 PLEC RHOA IGFBP6 AHSG DSG4 CYBRD1 COL18A1 CYB5R3 MMP2 CCDC7 MARCKS PSAP EVA1B HSP90B1 SCYGR7 UBB CALM3 ANXA2 HNRNPA1 LMNA CTNND1 NRP1 RRAS2 SLC25A5 DSTN EPB41L2 HSPD1 PLCD1 SLC1A5 ANXA6 ENO1 PXDN ORM1 SIRPA TPT1 SLC2A1 RPL13 LAMA5 FSCN1 A2M PCBP1 CDCP1 PGK1 RPS28 ACTBL2 EIF3L PRSS23 GLIPR2 PLPP3 FASN C3 AHNAK GNA11 DLG1 ANXA5 LDHA EEF1B2 PKP1 ATP1A1 RPL7 KIF5B LGALS1 SLC3A2 RPS5 HSPA1B CDH13 COL1A2 RALA SLC16A2 CAP1 LGALS3 RPS6 COL4A2 COL12A1 CHI3L1 MMP3 VAMP2 ITGA5 GNB2 TF GPNMB FBN1 BASP1 CLIC1 COL16A1 LAMB1 RPL31 LAMC1 ATP1B1 VCAN TAGLN PRDX1 ACTR1A CLTC CHMP4B RAN SPTBN2 TGM3 THBS1 LAMB2 H3C1 IGSF8 B2M EHD2 ENG RPL6 MME RACK1 RPL23A IFITM3 MXRA8 FLOT1 FAT1 H2AZ1 LRP1 EPHA2 HLA-A MYOC TGM2 CFL2 AOC3 WDR1 HSPG2 ITGA1 PCOLCE ALCAM SELENBP1 NOTCH2 RPL22 PKP3 HNRNPA2B1 TUBB2B CD63 COL1A1 ITIH5 GSN CCDC187 COL4A1 CXCL6 DCD PEBP1 SLC44A2 H1-4 LRRC15 VAMP3 GNAS MYO1C RAB32 UGDH MPZL1 IGFBP3 RAP1B RPS8 RPS15A RTN3 CTSD MYH9 EMILIN1 LMNB1 HSP90AA1 TTN ACTB SLC16A3 RFTN1 LOXL2 RPS11 SDCBP C9 TNC THY1 EFEMP1 RPSA TSPAN6 COL6A2 CLIC4 COL3A1 CANX CD81 ITM2C COL5A1 HSPB1 SERPINA1 RPL18 CD200 EHD4 COL2A1 GAPDH PPL EEF1G ACTA2 AGRN TTYH3 CD151 TUBA1B PRDX2 RAB35 RAB14 RPL10A GABARAPL2 ITIH2 PRSS1 ADAM9 NACA NECTIN2 HSP90AB1 RPS12 FAP ATP2B4 RPS2 TMBIM1 SCAMP3 RPS3 PLSCR3 RAB5C COL6A3 CNTN1 ITM2B IGFBP7 CTNNB1 YWHAB VIM TINAGL1 HSPA5 RPS19 CRYAB PDGFRB H1-5 MVP HLA-B STX12 CAPN12 CCDC80 PRSS3 SERPINF2 PPIB TSG101 COPS2 SERPINE2 EIF3E VCL FARP1 CLU ZC3H4 C1R RPS25 RAC1 RRP12 NIBAN1 YWHAE LAMA4 HSPA8 FTH1 RPL24 RPS20 FLNA TXN RAB6A PRDX6 FABP4 IMPDH1 NID2 RECK DSP GSTP1 LTF PLD3 HAPLN1 CALR EHD1 CD9 A1BG EEF2 H4C1 RAP2B RPS14 PABPC1 ME1 GNAQ PLXNB2 BGN PACSIN3 PDIA3 ATP6V0A1 ANXA11 MMP1 PKM CD55 ADAM10 GJA1 RPL11 IL6ST H2AC4 GNB1 RAB8A CD44 IST1 NT5E CYFIP1 GOLGA7 YWHAZ RAB1A ICAM1 CDH11 HEG1 PCDHGB3 MSN ACADVL ATP5F1A MCAM RPL4 UCHL1 DSG1 CSPG4 TPI1 RPL26 SLC38A2 ERLIN2 ACTN1 RPS7 HNRNPA3 HBB DCN ACTR3 RAB7A ITGB1 SLC4A7 CTSB RPS18 ALB RAB10 ANXA4 SAG RPL5 ITGA7 ABI3BP YWHAH CD47 GPI DYNC1H1 CFL1 SERPINC1 NHERF1 YWHAG CTNNA1 BSG APOB FABP5 EIF4G1 DDR2 MYO1B STOM RAB23 VCP TBC1D10B JAM3 AKR1B1 KMT2B VDAC2 SERPINE1 S100A10 H2BC12 CDC42 PKHD1 RPLP2 RNH1 RAB11A C1QTNF1 C5 CD59 COL6A1 QSOX1
Column: NIHMS1956271-supplement-Supp_Table_1.xlsx-All_NTM-Gene_Name
Caption: respectively. The complete proteomic datasets for the NTM and GTM groups are shown in **Supplementary Tables 1**  SUPPLEMENTARY TABLEAll NTM and GTM EV proteins

Genes (1635): GALNS DLD PDIA4 LMO7 NDUFV2 LGALS3BP EZR DPP7 IFITM3 RPL38 STX12 AMPD2 DDX17 HSPA1A RPL10A STXBP1 CARS2 TMEM43 MIA3 TCOF1 CLINT1 HBA1 EEA1 HMGB1 MAP2K3 CBR1 TKFC RAB18 IFI16 RPL13 FLOT1 HSD17B12 TFRC SLC25A6 FKBP3 HTRA1 PACSIN2 LONP1 ARMCX3 KRT9 SLC44A2 COPE SSR1 SEPTIN7 PFKL PDIA3 LRRC47 PREB DPYSL3 VTI1B ECI2 SEL1L PTGES3 NDUFA5 S100A10 CHMP6 SYNE1 PPA1 SYNPO EFEMP2 FUBP1 GNB4 GGT5 AKR1C3 HK1 P4HA2 COL8A1 CALHM5 RPLP0 SRSF2 MTCH2 PIGS RAB1A ARFGAP3 CTSD ERLIN1 PDCD6IP GSTM4 TIAL1 PSPC1 BCAP31 PTPN11 TARS1 MT1E DNM1L RRAS2 PSMD12 HEXB EIF5A TPBG PTGR1 CNN3 SEPTIN2 ITGB5 PNN TGM2 SORBS3 PDAP1 STAU1 LSS SNRPA1 SNRPD2 NNMT NCSTN ARCN1 TAGLN FUBP3 XRN2 LAMP1 MBOAT7 RPL35A DNAJC11 MYOF AKR1C1 CLTC CD59 TWF2 ITGA1 ACTG2 LDHB NPTN FSCN1 ALDH9A1 SUB1 CALR H3C1 SLC25A3 HMGB3 ANPEP ESYT1 RAB6A HNRNPA2B1 CRYAB BZW2 CSRP1 SLC25A5 RPS25 WARS1 LPP ACO2 APEH PYGB EFHD2 CTSB PSIP1 AIFM1 ABCE1 SDCBP PTCD3 RPL27 SERPINB1 CSNK2B CYC1 PSMC3 H4C1 TCIRG1 MYADM SLC1A5 SEC62 TRIM25 ITGAV RCN1 ATAD1 HNRNPDL GADD45GIP1 TMEM165 MRPL45 BZW1 DCTN1 PGLS STAT2 RPN2 TUBA1A OGDH CCN1 MAP7D1 PPIB SLC25A12 GSTM3 ACP2 SLC39A7 SART1 ELOB TAPBP PITRM1 AKR1B1 ARHGDIA UQCRC1 LMAN2 HRNR CYBRD1 HSPB1 SLC25A1 HLA-A IKBIP TLN1 CNPY2 RFTN1 IMMT AK2 CHP1 ANXA5 PRSS23 GDI2 RPL28 VIM TRAP1 YWHAE NME2 RPL36 MOGS PHB2 CAPN2 OLA1 EIF4G2 DDRGK1 DDX23 EXOC4 COL16A1 RPS14 CYCS NDUFA10 PRDX2 MGST3 ATP1B3 RPS11 KTN1 CTNND1 ANP32B BAX ACTN1 CSE1L ARPC3 SUCLG2 EMD FABP5 SUMO2 SPATS2L CTSL PAPSS2 LIMA1 EFTUD2 NOP56 SLC25A4 TIMM50 GNAI3 ALDH18A1 GPX8 TMED4 PARP1 SRP14 RAB2A CSNK2A1 RARS1 HNRNPH3 SSR4 ZMPSTE24 NAPA NONO H2AC1 CLCN7 PHGDH IDH1 TSN PGK1 HNRNPC MBP ASAH1 FUNDC2 PLPP1 DDX21 ACOX3 VAPB ARMCX2 PLBD2 ASPH HECTD4 EIF3B ACAT2 COPS2 TMED10 HMOX2 TPM1 ACAA1 SEC31A PCNA RACK1 CAT LRP1 PRSS12 SFXN1 GOLGB1 EML4 MAT2A TCP1 BUB3 SPCS1 TUBB4B ESD GART FLRT2 PPIC TAF15 PSMD1 STT3A MIF FADS2 ALDOA HMCN1 ADH1B PLP1 TXLNA REXO2 TM9SF4 MRPL47 CAPZA2 GARS1 MXRA5 NDUFB10 SVIL GNAI2 ALDH3A2 RAB14 DEK NECTIN2 NES SCO1 PCK2 ADH5 TMED2 CDH6 DHX15 EIF4A2 HARS1 USP14 GUSB CTNNA1 RAP2B EPHX1 TEX264 KANK2 RAI14 PMPCB SLC3A2 P3H3 ERLIN2 DNAJB11 PPP1R12B PDGFRB LRRFIP2 LMNB2 ARF6 CKAP4 HLA-B LEMD2 ARPC1B ABCC1 GNAZ CPNE3 SLC25A11 TUBA1B RRBP1 BTF3 RPL17 NUDC HSP90AA1 PFN2 GNAQ PRPF8 FAU RPL23A HADHB MAPRE1 CAPZB THBS1 VKORC1 TALDO1 PSMA1 EMILIN1 PFKP ETFDH TMEM205 MRPL48 RAB5C ARL3 PRAF2 RPL21 SEPTIN6 XRCC6 MANF ATP5F1C STX7 ARSA RAN AHSA1 PAICS PSMD14 NEK7 UGP2 EIF4A3 CAST LOXL2 SNRNP70 TSPAN6 COL6A1 SNX2 IGFBP5 TMED9 HINT1 SAR1A SMOC2 TPD52L2 RPN1 UBE2N GCLM CCDC22 PRKAA1 HSPA4 SH3GL1 HNRNPR SLC25A13 PLSCR3 NOMO1 CPSF6 SF3B2 MAP2K2 ADAMTSL4 SEC22B HLA-C RPS20 KARS1 STMN1 H2AC12 MPRIP RAB8A SACM1L PDIA6 HM13 AGPS OSBPL8 FLOT2 CADM1 CDC42 KRT18 BGN TMX3 PURB GOLIM4 FIS1 RPL6 IDUA CD9 MYBBP1A SIGMAR1 NDRG1 DCN COPB1 TP53BP1 TBC1D20 PRDX3 LAMTOR1 COL1A2 CXCL6 TOMM70 HMGN2 XRCC5 LARS1 PSMD13 VASN RAB11A RPL35 RPS23 PC ADAR ENO1 EIF2S2 TRA2B CUL3 ARHGAP1 RAB5A DDOST UFL1 STX18 UACA ACLY NRP1 CHTOP FKBP10 BRIX1 GSN RBMX PRCP COL12A1 PARP4 DKC1 THY1 ACTB HSD17B4 HEXA NPC1 HNRNPM TUBB3 ME2 TXNL1 SPTBN1 GLS DEGS1 WFS1 PTGES2 DNAJB4 PRDX1 LRRC59 HSPD1 CMPK1 RAC1 KIF5B HYOU1 IGFBP7 EBNA1BP2 PARVA MAPK14 EIF3D PTBP1 FUCA1 SSB LRPAP1 ATP5PO HRAS G6PD CEMIP ATP2B1 APOOL FHL2 AHNAK2 PLXNB2 RTCB NACA SBDS SRP68 RPS24 ITGA7 FH CRYZ TSLIG3A DYNLL1 CTSK DPP4 GCN1 TPT1 SEC14L2 CAND1 TUFM PSMD3 ANTXR1 PGD MSN CCT3 HSPB6 PRDX6 YBX1 HSPA8 TMEM237 RPS15A SCP2 SSR3 FARP1 PCBP1 HMGA1 EIF2A COLGALT1 NAP1L1 ACBD3 CACNA2D1 MRPL4 GANAB CKAP5 ACAA2 ZC3HAV1 CDK5RAP3 KCTD12 CCT2 TMEM119 SNX6 HADHA PPME1 STX4 CNP ACTR2 PGM3 HSP90B1 KPNB1 CYP51A1 LGALS3 DBN1 RPL27A EMC1 FBN1 KRT10 ACSL3 RPL19 CAV1 FGF1 CALM1 ANO6 CTSA FTL AKAP12 RNH1 CFL1 MDH2 DARS1 ENDOD1 PSME2 IARS1 GLIPR2 RDH11 SNRPD1 RPL3 RPS3 SEC23A RAB10 RPL36AL ATP2B4 PRPSAP1 COL5A1 RAB23 CRELD1 NDUFS7 MACF1 CORO1C PRDX4 PYCR1 POSTN LTBP3 SRP72 MYH11 NCLN H2BC12L SEMA3C HBB APMAP BOP1 NSF EIF1AX NOP58 HPRT1 NCEH1 MX1 SRSF7 SEC24C COL3A1 RBM3 PSMD6 RPS8 PIP4P2 GNA11 COMT PGM1 HSPH1 TPP1 MYL12A MRPL15 PCBP2 CAPZA1 TUBB6 WDR1 FBLN1 ERP44 MYO1B CRIP2 PDHB HNRNPD MTX1 AK4 DYSF MTX2 IPO5 CRABP2 UNC45A DDX6 ETF1 PGAM1 IARS2 PSME1 API5 VDAC2 SCFD1 EPB41L1 SLC4A7 SCAMP4 EIF4G1 PIP4P1 IMPDH2 TRIOBP PPP1CA SLC11A2 RPL11 SFXN3 MAP1B SNU13 PSMD2 MYH9 SYNCRIP ANXA6 CFL2 ATIC RHOG CISD1 ELOVL1 CAPN1 HUWE1 AP2B1 ACADM DDR2 NIBAN2 FTH1 TOR1AIP1 VDAC1 PFN1 HIBADH PLIN3 PSMB5 NPEPPS GSR CNDP2 ATAD3A ARPC2 MYH10 HMGA2 TMEM109 ACO1 RPS15 TWF1 RPLP2 GPI MYL9 RUVBL1 RHBDF1 ACTR1A ADSS2 GYPC THSD4 RPS16 GNB1 ATP5PB GPNMB SCCPDH ABCF1 RPL22L1 PICALM VAMP3 TNS1 RPL18 P4HB APRT MAP1LC3B G3BP2 SF3A3 ATP1A2 UPF1 FUS PPP1R12A AHCY RPL7 TMED1 ISOC2 RPL31 ACADVL SHMT2 PDLIM1 DDX3X U2AF1 MAP4K4 CCAR2 ME1 PLPP3 SDHA ATP6V1D GBE1 NANS PRKAR2A DYNC1H1 PRKCSH RAB3GAP1 PARK7 MRPS34 MYO1D NEXN ATP5F1B TNS3 MATR3 ETFA SDF4 MTDH PDCD6 MAPK1 COL1A1 CCT5 MT-CO2 TAGLN2 RHOA HSPA9 PDLIM2 PALM RUVBL2 TOMM40 GNA13 DDAH2 NUMA1 FKBP8 CAPNS1 AP1M1 PALLD SRPRB H1-4 NAGA RIC8A ARF4 S100A4 PSMB3 GSTM2 IGFBP3 PLOD1 CALU APOL2 CNTNAP1 LAMC1 PRMT5 TPM2 RPL15 ATP1A1 USO1 KHDRBS1 SEC61B ENPP1 CAVIN2 EIF2AK2 FNDC3A RPS28 CCN2 ABLIM1 PABPC1 FAP GFPT2 SEC11A GGCX PSMB7 COPB2 SRSF3 PRKRA BTN3A3 ISYNA1 PPP2R1A RAP1GDS1 CASK SRRT SURF4 GLUD1 DDX5 ERO1A RTN4 PEBP1 LTA4H ZC3H15 ECHS1 NDUFS3 VPS4B HDGFL2 MTHFD1 LETM1 IQGAP1 LAP3 AHNAK PDLIM3 SLC35F6 SRRM1 DSG1 DNAJA2 CALD1 PTPN1 B2M RCN2 INF2 CPT2 SPTAN1 FXR2 RSL1D1 EHD4 TPR TINAGL1 GATD3 ARPC4 LXN YWHAZ PRKDC CAVIN3 EEF1B2 ANXA7 PRKACA GBA1 VASP RPL34 HSPA5 DCTN2 METAP2 H1-0 PCYT1A PSMC1 SQOR TBL2 SARNP HMGCL HNRNPA1 AARS1 SYNJ2BP DYNC1LI2 ALDH7A1 JCAD YWHAB PALM2AKAP2 GMPS MYO1C VPS26A TECR AP3D1 YWHAG HP1BP3 NDUFS2 LRPPRC ATP13A1 PEX11B ALDH4A1 HNRNPUL2 HNRNPUL1 LIN7C SCRN1 KRT5 NCAM1 MRTO4 ARL6IP5 H6PD PLS3 RPL22 FHL1 CSDE1 PDE12 SOD2 AK3 MINK1 MACROH2A1 EIF3A FAM3C KRT1 NPM1 ALYREF ICAM1 ATL3 COX5B CSRP2 CD63 TXNDC5 PRPF40A ARF1 PSMA5 LARP1 DAG1 SRRM2 TNFAIP2 PCDH10 ATP5MG ANO10 EIF5B SH3GLB1 GIGYF2 PPP2CA HNRNPK ITGA2 PDLIM4 KIF2A TAP2 MECP2 RPL8 TXN PRKCA ALDH2 ATP6V1B2 CRTAP ACTR1B AP2M1 MAP4 OPA1 VCP PGRMC2 HACL2 RPL36A GNS TBCB XPNPEP1 VTN EIF2S3B UBAP2L MCAM GSTO1 NUCLEOLIN MAX RPL9 IDH2 FBL FKBP9 CNBP RPL13A TMPO LUZP1 MYL6 RTN3 PLEC KPNA6 PNP CAPRIN1 SUMF2 SQSTM1 SPNS1 NDUFA9 ANXA4 FAM120A LACTB HSPE1 AP3B1 SEPTIN9 HNRNPAB RAP1B ABHD16A PKD2 H3C15 SUCLG1 THBS2 YWHAH RBM14 CLIC1 DLG1 P4HA1 PA2G4 NLRX1 SRP54 SLC31A1 BCAP29 ARL8B P3H1 TBC1D2 AP3M1 CCT6A ACTR3 ZFPL1 LTBP2 CAP2 SGCD SLK NDUFS6 ALDH1L2 ERP29 ACSL4 BCLAF1 EFR3A PSMA2 SORBS2 ACTC1 NRP2 EPB41L2 FKBP1A PSMA4 SLC12A4 RPS4X RANBP1 P3H4 COX5A SNAP23 TES RHOC STOM SLC25A22 FERMT2 RPL14 SGPL1 YIF1B TRIP6 RPS2 STOML2 CAMK2D CYB5A PON2 GNAS TEX2 RPL18A RALA PSAT1 AHCYL1 ARF3 COL11A1 DLAT ACTN4 TARDBP ILF3 UQCRC2 PDLIM5 PSMA6 ST13 SEC23IP DDX1 RAB1B CCDC80 COX4I1 MMP14 TXNRD1 YWHAQ ATP5F1A NUCB2 EFEMP1 PRDX5 ECH1 PEF1 MLEC BSG SLC39A14 ITGA3 GABARAPL1 GAA VARS1 DPM1 ARSB DYNC1LI1 SERBP1 MDH1 HSD17B10 SEPTIN11 GFPT1 ABCF2 G3BP1 HADH MRC2 RPS5 TGFB1 PTK7 RAB31 NOL7 OCIAD1 DECR1 ABI3BP HNRNPA3 ATP5IF1 ATP5MF VCAN ATP5ME ELAVL1 RPL30 FLNA OXCT1 DPYSL2 NDUFS1 DSTN PCYOX1 HDLBP ANXA2 DHX9 VAMP2 FLNC ACOT1 NAMPT C1QBP UBA1 VAPA PLCD3 MARCKS BLVRB EEF2 ADAM9 SH3BGRL RALY SF3B1 FN1 NARS1 SAFB PDLIM7 WDFY1 SRSF5 CDH2 UBXN4 NDUFB5 CCT7 RPL29 BST1 GYS1 PLOD3 PGRMC1 RPS6 MPZL1 SEPTIN8 STIP1 RPL10 PDE5A EHD2 GPD2 STRAP DAZAP1 STK24 ABCD1 DNAJB1 MGP PPL SLC16A2 ATP6V1E1 GRHPR RNPEP ACIN1 TUBB PLAT PLOD2 USP5 AP2A2 CANX RRAS NUCB1 COPA GOT1 SPCS2 PDHA1 S100A11 RAB21 MAPK3 CYB5R1 PTTG1IP NME1 PCMT1 COPG1 CAVIN1 PLD3 TJP1 TGFBI SLC25A24 UFSP2 FAM162A RAB32 PTRH2 POR NOLC1 TMED7 CBX5 RPS17 DNM3 EIF2B4 ATP5F1D PI4K2A ACAT1 ATP5PD PSAP NDUFS5 ZW10 PRRC1 ITGB1 GLG1 CARS1 CPT1A PRRC2C RCN3 AKR1B10 NQO1 SLTM DHCR7 PMPCA CTTN DHRS7 COTL1 ALB GNB2 ETFB ACSL1 DNAJA1 EDIL3 AP1B1 CPNE1 CIRBP NMT1 GOLT1B GNAI1 CNTN1 PLRG1 TPI1 SCAMP3 THEM6 TNC IGF2BP2 GNG12 FLNB RPS18 COL4A1 ITGA11 NAE1 TOM1 OAT SEC61A1 RIN1 NAGK CNN1 PYM1 SLMAP TGFB2 LGALS1 DLST ABCD3 SMTN CS EIF3E HNRNPU UBR4 GOSR2 NIPSNAP3A AGK CLIC4 SOD1 ALG5 ILK ATP6V0A1 RPS9 MRPL24 SERPINE1 TMEM214 LDHA PTGS2 TMCO1 FASN CSTB SLC2A1 EIF4A1 ADD1 LMNA CCDC47 GOT2 EIF3K ITGA5 BASP1 ATP5MK GJA1 SEC63 GSPT2 UBA2 H1-5 ADH1A CDC37 KHSRP PABPC4 CD81 PSMD4 SAMHD1 TRIM28 CTSZ SYNM JAM2 TGOLN2 TMX1 PSMC2 CTPS1 EIF3F RAB8B EIF3L RPS21 RPL26 COL14A1 RPL5 H1-10 FAM114A1 CORO1B DYNC1I2 STX8 ALDH1B1 THRAP3 EMC7 ACOT9 PSMB4 RO60 CYP1B1 PRNP PUF60 EIF4G3 HLA-F VCL RPL4 KRT2 ARPC5 AOC3 ALCAM MYLK SF3B3 CAPG PRPF19 DCD ETHE1 AIMP1 GSTP1 NOTCH2 MAT2B TPM4 ENAH RMDN3 SERPINH1 EDC4 ARHGEF2 PSMB6 DSP CHID1 SFPQ PSMB2 COL18A1 HNRNPL UTRN RPL7A UCHL1 TKT RTN2 EEF1A1 SRSF10 EEF1G VAT1 HNRNPH2 RPS12 EIF4B EIF2S1 SDHB SYNPO2 EIF2S3 SERPINE2 TM9SF3 MFGE8 TNPO1 CNN2 RDH14 RPL12 RBM25 RPS13 LHFPL2 SORBS1 EIF3CL CLU CSPG4 RRS1 PLEKHO2 PSMC6 DBNL SSBP1 RPS27L RPL23 TRAM1 SCAMP1 FKBP4 SH3BGRL3 LMBRD1 MAGT1 DPP3 ANXA1 STT3B CCNY RAB5B HSPG2 FARSA ATXN2 ILF2 KRT7 MTCH1 FXR1 DNAJC10 PSMC5 PSMB1 SCD SRPRA DDX39B ESYT2 AP2A1 PSMC4 RAB7A RPS7 ATP2A2 SRSF1 RPS27 SLC16A3 PNPLA6 DHRS7B MVP SRP9 SNRPD3 PACSIN3 SNX1 ATP6V1C1 APEX1 PPP1CB POGLUT1 ATP1B1 EIF3H CPOX ABHD12 SKIC3 NNT GLB1 PSMA3 NAA15 RAD23B CCT8 HNRNPA0 MAP1A ATP6V1H GDF15 PHLDB1 GDI1 CLCC1 SAMM50 SNRNP200 GRSF1 EHD1 RANGAP1 HMGB2 CYB5R3 LASP1 ZRANB2 RPS10 SDF2 PPIA RPL37A WNT5B CCT4 MT-ND5 SPARC PRKAR1A YBX3 FKBP2 SNTB2 H3-3A WASF3 COL6A3 LMNB1 ZYX REEP5 EIF5 GPC1 PSMD5 EEF1D UGGT1 EGFR LNPK PSMD7 ERGIC1 ARMCX1 DES ACOT7 RPS3A H2BC3 SRSF6 TGFB1I1 EIF6 TMEM192 RPL26L1 SRM PKM BCKDK EPRS1 SLC25A20 NT5E ABAT CTNNB1 ANXA11 PAK2 CDH13 CERS2 NDUFV1 SCARB2 TAP1 PURA FARSB UGDH HNRNPH1 SUN2 RPSA GPC4 PSMD11 PHPT1 DST BAG2 TOP1 NAP1L4 VDAC3 PSMA7 MACROH2A2 CYFIP1 GAPDH CD44 MYDGF GSTK1 STAT3 PDIA5 TSPO RPS26 RETSAT AK1 SND1 HMGN1 RPL24 RPL32 PAWR SLC16A1 KRAS SNX9 NIPSNAP1 RAB13 DDB1 ECI1 CHCHD3 ADAM17 CAP1 LMOD1 IDH3A FLII STAT1 LMAN1 LMF2 ATP6V1A EIF3I S100A6 GALNT2 HSP90AB1 RPS27A PHB1 GRAMD2B FAF2 RECQL PBXIP1 AHSG PML RPS19 VPS35
Column: NIHMS1956271-supplement-Supp_Table_1.xlsx-All_GTM-Gene_Name
Caption: respectively. The complete proteomic datasets for the NTM and GTM groups are shown in **Supplementary Tables 1**  SUPPLEMENTARY TABLEAll NTM and GTM EV proteins

Paper: PMC10785745
